Paper: PMC8606413
Gene lists read by software from the paper's tables and supplementary files (Rummagene). Names were converted to human gene symbols, whatever the organism studied; row order is not kept.

Column: fmed-08-740123.nxml--Unnamed_0
Caption: CI24M series of Cochlear corporation and could normally communicate in Mandarin in quiet environments. **Table 3**  The individual subject information for speech recognition evaluationC1C2C3C4C5C6C7C8C9C10C11C12C13C14C15C16C17C18C19
Genes (11): C12orf57, SUPT20H, C7, C5, C4A, C6, C2, BBS9, C3, PLAC8, C9
